Paper: PMC10188573
Source: Rummagene, which extracts columns of genes from supplementary tables. Genes are given as human symbols even where the study used another organism, and not in the table's order.

Column: 41598_2023_Article_34922.nxml--Gene_name
Caption: ES-RTL group, five genes fulfilled the criteria: MAS1L, PRDM8, SMC4, VARS, and WNT6 (Table **2**)  Genes with ≥ 2 differentially methylated (DM) CpGs in cases with Extremely short relative telomere length (ES-RTL). The annotations are from the Infinium MethylationEPIC BeadChip manifest (Illumina, San Diego, CA)MAS1LPRDM8SMC4VARSWNT6
Genes (5): MAS1L WNT6 VARS1 SMC4 PRDM8
